Paper: PMC5006166 (part 11 of 26)
Source: Rummagene, which extracts columns of genes from supplementary tables. Genes are given as human symbols even where the study used another organism, and not in the table's order.

Column: srep32404-s2.csv--gene_12
Caption: Supplementary Information
Genes (2345): ABCA1, ABCA12, ABCA13, ABCA4, ABCA7, ABCB11, ABCB5, ABCC1, ABCC6, ABCC9, ABCF1, ABCG2, ABHD16A, ABHD17C, ABI3BP, ABLIM1, ABO, ABRAXAS2, ABTB2, ACAD11, ACAN, ACBD6, ACKR1, ACO1, ACOT9, ACOXL, ACSM1, ACSS1, ACTG1, ACTN4, ACVR1, ADA2, ADAD1, ADAM12, ADAM19, ADAM22, ADAM23, ADAM28, ADAM32, ADAMTS12, ADAMTS17, ADAMTS18, ADAMTS5, ADAMTS6, ADAMTS9, ADAMTSL1, ADAMTSL3, ADARB2, ADCY10, ADCY8, ADCY9, ADGRD1, ADGRE1, ADGRF1, ADGRF5, ADGRG6, ADGRL2, ADGRL3, ADPRS, ADRA1A, ADRA1B, ADRA1D, AEBP1, AFAP1, AFF1, AFF3, AGBL1, AGBL3, AGBL4, AGTR1, AGTR2, AHCYL2, AHRR, AIFM2, AIG1, AJAP1, AK5, AK9, AKAP1, AKAP12, AKAP13, AKAP19, AKAP9, AKNA, AKNAD1, AKR1C3, ALCAM, ALDH18A1, ALDH1A2, ALDH1L1, ALDH2, ALDH9A1, ALG14, ALG6, ALG8, ALKBH8, ALMS1, ALOX15, ALPK1, ALX4, AMPH, ANGPT1, ANGPTL4, ANK1, ANK2, ANK3, ANKLE1, ANKMY2, ANKRD11, ANKRD12, ANKRD17, ANKRD22, ANKRD26, ANKRD44, ANKRD6, ANKS1A, ANKS1B, ANO2, ANO3, ANO4, ANPEP, ANXA4, ANXA6, ANXA9, AOX1, AP1G1, AP1S3, APCDD1, APLP2, APOBEC3H, APOBEC4, APOC1, APOLD1, APTX, ARAP2, ARB2A, ARG1, ARHGAP10, ARHGAP15, ARHGAP20, ARHGAP24, ARHGAP26, ARHGAP35, ARHGEF18, ARHGEF3, ARID1B, ARID3A, ARK2C, ARL15, ARMH4, ARNT2, ARPC5, ARVCF, ASIC2, ASPA, ASPH, ASTN1, ASTN2, ATCAY, ATE1, ATF7, ATG5, ATL1, ATM, ATOH7, ATP10A, ATP10B, ATP11A, ATP13A4, ATP2B4, ATP2C2, ATP6V0A4, ATP6V1B1, ATP6V1C2, ATP8A1, ATP8B1, ATP9A, ATXN1, ATXN2, ATXN2L, AUH, AVL9, BABAM1, BABAM2, BACE2, BACH1, BAG6, BAIAP2, BAIAP2L1, BANK1, BARX1, BARX2, BAZ1B, BAZ2B, BBOX1, BBS5, BBS9, BCAP29, BCAR1, BCAS1, BCAS3, BCAT1, BCHE, BCL11A, BCL11B, BCL2, BCL2L11, BCO2, BDNF, BEAN1, BEND5, BEND7, BFSP2, BICD1, BID, BIN1, BIN2, BLK, BLM, BLMH, BLTP1, BLTP3A, BMAL1, BMAL2, BMP5, BMP6, BMPER, BMPR1A, BNC2, BORCS7, BORCS8, BPIFA1, BPIFA3, BPIFC, BRAP, BRD1, BRD2, BRINP2, BRIP1, BSG, BSN, BTBD10, BTN2A1, BTNL2, BTRC, C12orf42, C12orf56, C12orf75, C14orf132, C14orf39, C17orf78, C1QTNF6, C1QTNF7, C1orf159, C1orf174, C22orf31, C2CD2, C6orf47, C6orf58, C8B, C8orf34, CA10, CAB39L, CABS1, CACNA1A, CACNA1E, CACNA1I, CACNA2D1, CACNA2D2, CACNA2D3, CACNA2D4, CACNB1, CACNB2, CACNG2, CADM1, CADM3, CADPS, CALCR, CALHM4, CAMK1G, CAMK2D, CAMK4, CAMKK1, CAMKMT, CAMSAP1, CAMSAP2, CAMTA1, CANX, CAPN14, CAPN2, CAPN7, CAPSL, CAPZB, CARD9, CARMIL1, CASP8, CASP8AP2, CASQ2, CAST, CASZ1, CATSPER3, CAV2, CBX7, CCDC102A, CCDC146, CCDC148, CCDC3, CCDC33, CCDC38, CCDC62, CCDC63, CCDC68, CCDC69, CCDC81, CCDC83, CCDC91, CCHCR1, CCND1, CCND3, CCNY, CCR2, CCSER1, CCT2, CD160, CD163, CD163L1, CD200, CD226, CD247, CD276, CD2AP, CD44, CD53, CD55, CD6, CD80, CDC37, CDC42, CDC42BPB, CDC42BPG, CDC42SE1, CDCA7L, CDH12, CDH13, CDH15, CDH2, CDH23, CDH26, CDH4, CDH5, CDH8, CDH9, CDK10, CDK12, CDK14, CDK5RAP1, CDK5RAP2, CDK6, CDK8, CDKAL1, CDKN1B, CDKN2A, CDKN2B, CDSN, CELA1, CELF2, CELSR1, CEMIP, CEMIP2, CENPP, CENPQ, CEP112, CEP152, CEP43, CEP57L1, CEP89, CEP95, CERS6, CES1, CES5A, CETP, CFAP43, CFAP44, CFAP47, CFAP58, CFAP77, CFDP1, CFH, CFHR3, CFTR, CHD6, CHEK2, CHL1, CHMP4C, CHN1, CHN2, CHRM2, CHRM3, CHRM5, CHRNA1, CHRNA3, CHRNA5, CHRNA6, CHRNG, CHST11, CHST15, CHST3, CILK1, CILP2, CISD1, CKAP5, CKM, CLCA1, CLCN6, CLDN10, CLDN2, CLEC12B, CLEC16A, CLEC4M, CLPTM1L, CLSTN2, CLU, CLVS1, CLYBL, CMIP, CMTM7, CMTM8, CMTR1, CNDP2, CNGB3, CNOT1, CNOT2, CNPY3, CNTN1, CNTN5, CNTNAP2, CNTNAP4, CNTNAP5, CNTRL, COG3, COG5, COL11A2, COL12A1, COL13A1, COL14A1, COL17A1, COL18A1, COL19A1, COL1A2, COL22A1, COL25A1, COL26A1, COL28A1, COL2A1, COL4A1, COL4A2, COL4A3, COL4A4, COL5A1, COL8A2, COLEC12, COMMD1, COMMD10, CORO7, COTL1, COX7B2, CPAMD8, CPB1, CPEB4, CPLX2, CPM, CPN1, CPN2, CPNE4, CPNE7, CPNE9, CPQ, CPT1A, CPVL, CRADD, CRB1, CREB3L2, CREB5, CRMP1, CRNKL1, CRP, CRTC1, CRX, CRYAA, CSF1R, CSGALNACT1, CSMD1, CSMD2, CSMD3, CSNK2A1, CSNK2A2, CSRNP3, CSRP1, CST2, CSTA, CT83, CTIF, CTLA4, CTNNA3, CTNND2, CTSH, CUBN, CUL9, CWH43, CXADR, CXCL12, CYB5A, CYB5B, CYP1B1, CYP2C19, CYP2C8, CYP4F22, CYP4F8, CYP7B1, CYRIB, CYTH1, DAAM1, DAB1, DAB2, DACH1, DAGLA, DAP, DAPK1, DBN1, DBNDD1, DCAKD, DCBLD1, DCC, DCDC1, DCDC2, DCHS1, DCHS2, DCLK1, DCLK3, DCP1B, DCST1, DCSTAMP, DCT, DCUN1D5, DDRGK1, DDX31, DEF8, DENND10, DENND2A, DENND4A, DENND4B, DEPDC5, DERA, DEUP1, DGKB, DGKH, DGKQ, DHODH, DHRS3, DHX16, DIDO1, DIO1, DIP2C, DKK2, DLC1, DLG2, DLGAP1, DMD, DMPK, DNAAF9, DNAH11, DNAH3, DNAH8, DNAH9, DNAJC16, DNAJC24, DNAJC6, DNASE2B, DNER, DNM3, DNMBP, DNMT3B, DNTTIP1, DOCK1, DOCK2, DOCK3, DOCK4, DOCK5, DOCK7, DOCK8, DOK6, DOT1L, DPEP1, DPF3, DPP10, DPP8, DPY30, DPYD, DPYSL2, DRAM1, DRD2, DRGX, DSCAM, DSCAML1, DSE, DTHD1, DTNB, DTWD2, DTX4, DUS4L, DUSP14, DUSP16, DUXA, DYM, DYNC1I1, DYSF, DZANK1, E2F1, EBF1, EBF3, EBF4, ECI2, ECM2, EEPD1, EFCAB11, EFCAB14, EFEMP1, EFHC2, EHMT1, EHMT2, EIF2AK1, EIF3A, EIF3F, EIF3K, EIF3L, EIF4G1, ELAVL4, ELF1, ELL, ELMO1, ELP1, EMC8, EMILIN2, EML2, EML6, ENAH, ENPEP, EPHA5, EPHX1, EPO, EPSTI1, ERAP2, ERBB3, ERC2, ERCC4, ERCC5, ERG, ERGIC1, ERO1A, ERO1B, ERP44, ESPL1, ESR1, ESRRG, ETFB, EXOC1, EXOC4, EXOSC2, EXT1, EYA1, EYA4, EYS, F13A1, F2, FA2H, FADS1, FAM110B, FAM124B, FAM133A, FAM13A, FAM149A, FAM184B, FAM217A, FAM227B, FAM234A, FAM3C, FAM78B, FANCA, FARP1, FARS2, FARSA, FASTKD2, FAT1, FAT3, FAT4, FBLIM1, FBLN1, FBN2, FBXL17, FBXL20, FBXL22, FBXO11, FBXO15, FBXO21, FBXO38, FBXO42, FBXW11, FCER1A, FDFT1, FECH, FEN1, FER, FERRY3, FGD5, FGD6, FGF10, FGF12, FGF13, FGF14, FGG, FGGY, FHIT, FHOD3, FKBP6, FKTN, FLACC1, FLNB, FLOT1, FLT1, FMN2, FMNL2, FN1, FNBP1L, FNDC3B, FNDC8, FOCAD, FOLR1, FOS, FOXE1, FOXN3, FOXO3, FOXP1, FOXP2, FRA10AC1, FREM1, FREM2, FRMD3, FRMD6, FRMPD4, FRY, FSTL4, FTO, FUT7, FXN, FXYD1, FXYD3, G6PD, GABBR2, GABRB1, GABRB2, GABRG3, GADL1, GAL, GALNT14, GALNT17, GALNT18, GALNT3, GALNTL5, GALNTL6, GALP, GAREM1, GARIN2, GATA3, GATAD2A, GATAD2B, GBE1, GDF5, GEMIN7, GET1, GFAP, GFM1, GFOD1, GFRA1, GFRA3, GGT1, GIGYF1, GJB2, GK, GLI2, GLI3, GLIPR2, GLIS2, GLIS3, GLT1D1, GLT8D1, GLT8D2, GMDS, GNA12, GNA14, GNA15, GNAI1, GNAO1, GNAS, GNG4, GNG7, GNL3, GNPTAB, GOLGA1, GOLGA8H, GOLGB1, GP1BA, GPA33, GPALPP1, GPANK1, GPATCH1, GPC5, GPC6, GPLD1, GPM6A, GPR137C, GPR149, GPR158, GPR160, GPR176, GPR183, GPR19, GPR35, GPR37, GPR65, GPR88, GPSM3, GRAMD1B, GRB10, GREB1, GREM2, GRIA4, GRID1, GRID2, GRIK1, GRIK2, GRIK4, GRIN2A, GRIN2B, GRIN3A, GRIP1, GRK5, GRK6, GRM1, GRM4, GRM5, GRM7, GRM8, GRXCR1, GSAP, GSDMA, GSDMB, GSDME, GSG1, GSG1L, GSTA4, GSTM1, GTF2F1, GTF2H1, GTF2H4, GUCY1A1, GUCY1A2, GYPC, HAO1, HAPLN1, HAUS1, HBB, HBG1, HBZ, HCFC2, HDAC4, HDAC5, HDAC9, HECTD4, HECW1, HERC2, HFE, HHLA2, HIBADH, HIC2, HIF1AN, HIF3A, HINT3, HIP1, HIVEP1, HIVEP3, HK2, HKDC1, HLA-B, HLA-DPA1, HLA-DPB1, HLA-DQA1, HLA-DQA2, HLA-DQB1, HLA-DRA, HLTF, HMCN1, HMCN2, HNF1A, HNF1B, HNF4G, HPR, HPSE, HPSE2, HROB, HS3ST3A1, HS6ST3, HSD11B1, HSD17B12, HSD17B14, HSDL2, HSF2, HSPA1B, HSPA1L, HSPB8, HSPE1-MOB4, HTR1E, HTR7, HTT, HUNK, HYCC1, HYKK, IBSP, ICA1, ICAM3, ICAM5, IDO2, IDUA, IFIT1B, IFNGR1, IFNL3, IFNLR1, IFRD1, IFT74, IFT80, IGF2BP1, IGF2BP2, IGF2R, IGLL1, IGSF21, IKZF2, IKZF3, IL10, IL10RB, IL12B, IL12RB2, IL17F, IL17RA, IL17RC, IL17RD, IL17REL, IL18R1, IL1RAP, IL21R, IL26, IL27, IL2RA, IL2RB, IL33, IL33R, IL38, IL40, IL5RA, IL6R, IL7R, ILDR1, ILF2, ILF3, ILRUN, IMPG2, INAVA, INO80, INPP4B, INPP5B, INSIG2, INTS11, INTS13, INTS2, IP6K3, IPCEF1, IPMK, IPO11, IPO8, IQGAP2, IRAG1, IRAG2, IRAK3, IREB2, IRF5, IRS1, ISG20, ISM1, ITCH, ITFG1, ITGA4, ITGA8, ITGA9, ITGAX, ITGB8, ITIH1, ITIH5, ITPA, ITPK1, ITPKB, ITPR1, ITPR3, ITPRID1, ITPRID2, ITSN1, IZUMO1, JAKMIP1, JAKMIP3, JARID2, JAZF1, JMJD4, JPH1, JPH3, KANK1, KANSL1L, KAT2B, KAZN, KBTBD12, KCNAB1, KCNAB2, KCNB1, KCNB2, KCND3, KCNG2, KCNH1, KCNH8, KCNIP1, KCNIP4, KCNJ6, KCNK10, KCNK12, KCNK2, KCNK5, KCNMA1, KCNMB3, KCNN3, KCNQ1, KCNQ5, KCNT2, KCTD10, KCTD16, KDM1A, KDM3A, KIAA0040, KIAA1217, KIAA1549L, KIAA1671, KIAA1958, KIF13B, KIF16B, KIF1B, KIF20B, KIF26B, KIF7, KIFC3, KIRREL1, KIRREL3, KIZ, KLF12, KLF5, KLHL22, KLHL29, KLHL32, KLHL33, KMT5C, KPNA5, KRT1, KRT33A, KRT73, KSR2, L3MBTL4, LACTB2, LAMA1, LAMA2, LAMA3, LAMB1, LARGE1, LARGE2, LARP6, LARS2, LBX1, LCOR, LCT, LDB2, LDLRAD4, LEF1, LEKR1, LEMD2, LEPROTL1, LGALS13, LGMN, LGR4, LHFPL2, LHFPL3, LHFPL5, LHFPL6, LHX6, LIFR, LILRB4, LIMCH1, LIN28A, LIN7C, LINGO2, LIPC, LLGL1, LMBRD2, LMNTD1, LMTK1, LNX1, LOXHD1, LOXL1, LPAR1, LPIN2, LPP, LPXN, LRBA, LRIG1, LRMDA, LRP1B, LRP2, LRP5, LRPAP1, LRRC18, LRRC2, LRRC20, LRRC31, LRRC34, LRRC4C, LRRC7, LRRIQ4, LSM11, LSM4, LSP1, LSS, LST1, LTA, LTA4H, LTBP1, LTC4S, LTF, LUC7L, LUZP1, LXN, LY6G5B, LY6G6C, LY6G6F, LY6K, LYN, LYST, LZTR1, LZTS2, MACF1, MACROD2, MAD1L1, MAGI1, MAGI2, MAGOH, MAK, MAML2, MAMLD1, MAN1C1, MAOA, MAP2K5, MAP3K5, MAP3K7, MAP3K7CL, MAP3K8, MAP4K4, MAPK10, MAPK4, MAPKAP1, MAPT, MARK3, MARK4, MAST3, MATN2, MBP, MC1R, MCAT, MCC, MCCC2, MCHR2, MCM3AP, MCPH1, MCTP1, MCTP2, MDGA2, ME2, MEAF6, MECOM, MED13, MED24, MED27, MEF2C, MEF2D, MEGF9, MEOX2, MERTK, METTL24, MEX3C, MFHAS1, MGAT5, MGST2, MGST3, MIA3, MICAL2, MICB, MIIP, MIMS1, MINDY4, MIS18BP1, MITF, MKKS, MKX, MLF1, MLX, MMAB, MME, MMP17, MMP25, MMS22L, MN1, MOB4, MORC1, MPP4, MPP7, MPPED2, MPRIP, MRAS, MRPL37, MRPL4, MRPL43, MRPL47, MRRF, MSH2, MSH3, MSH5, MSI2, MSRA, MSRB3, MST1, MTAP, MTDH, MTG1, MTHFS, MTMR3, MTURN, MTUS1, MTUS2, MTX1, MUC16, MUC21, MUCL3, MUSK, MVB12A, MVB12B, MVK, MX2, MXI1, MXRA7, MYB, MYEF2, MYH14, MYH6, MYH7B, MYH9, MYLK, MYLK4, MYNN, MYO15A, MYO16, MYO19, MYO1D, MYO3B, MYO5A, MYO5B, MYOM2, MYPN, MYRIP, MYT1, NAA60, NAALADL2, NACA2, NACC2, NALCN, NALF1, NAP1L4, NAT8, NAV2, NAV3, NBAS, NBEA, NCAM2, NCAPH2, NCKAP5, NCOA6, NCOA7, NCOR2, NCR3, NDC80, NDFIP1, NDP, NDST1, NDST4, NDUFA13, NDUFB10, NDUFB6, NDUFB9, NEDD4, NEDD4L, NEDD9, NEGR1, NELFE, NELL1, NETO1, NF1, NFASC, NFATC2, NFIB, NFIC, NFKB1, NFKBIL1, NFRKB, NGF, NHS, NIBAN1, NID1, NIN, NIPA1, NIPBL, NKAIN2, NKAIN3, NKX2-3, NLGN1, NLGN4X, NLRC5, NLRP1, NLRP11, NLRP13, NLRP9, NME8, NMT1, NOC3L, NOD2, NOL4, NOS1, NOX4, NPAS2, NPAS3, NPLOC4, NPRL3, NPSR1, NR3C2, NR5A2, NRG3, NRG4, NRIP1, NRP1, NRP2, NRXN2, NRXN3, NSD1, NSF, NSRP1, NT5DC1, NTM, NTMT1, NTN1, NTNG1, NTNG2, NTRK2, NTRK3, NUDCD1, NUDT17, NUP205, NUP210, NUP35, NUP37, NUP58, NUP62, NVL, NWD2, NXPE1, NXPE4, NXPH1, OARD1, OAS3, OBP2A, OCA2, OLA1, OLFM3, OLFML2B, ONECUT3, OPCML, OPRM1, OPTN, OR10J1, OR12D3, OR2L13, OR4A15, OR51B2, OR51B5, OR51B6, OR51E2, OR51F1, OR51I1, OR52I2, OR8A1, OR9Q1, OSBP2, OSBPL10, OSBPL1A, OSBPL3, OSBPL8, OSGIN1, OSMR, OSTM1, OTOG, OTOGL, OTUD3, P2RX7, P2RY2, P3H2, PAG1, PALM2AKAP2, PALS1, PANK1, PANX1, PAPPA, PAPSS1, PARD3, PARD3B, PARK7, PARP1, PARVA, PATJ, PAX5, PAX8, PAX9, PBX1, PBX2, PCCA, PCDH11X, PCDH15, PCDH7, PCDH9, PCIF1, PCMTD1, PCNP, PCSK5, PCSK6, PDE10A, PDE11A, PDE1C, PDE3A, PDE4A, PDE4B, PDE4D, PDE6C, PDE6D, PDE7A, PDE7B, PDE8A, PDE8B, PDGFD, PDGFRL, PDILT, PDSS1, PDXDC1, PEBP4, PELI2, PEPD, PEX14, PFKP, PGLYRP3, PGR, PHACTR1, PHACTR3, PHEX, PHF2, PHF20, PHRF1, PIAS2, PIEZO2, PIGN, PIGQ, PIGU, PIK3AP1, PIK3CG, PIK3IP1, PIP5K1B, PITPNC1, PITRM1, PIWIL4, PKD2, PKD2L1, PKHD1, PKIA, PKNOX2, PLA2G3, PLA2G4A, PLA2G4C, PLA2G4F, PLA2G6, PLAGL1, PLB1, PLCB1, PLCE1, PLCG2, PLCL1, PLCL2, PLCXD3, PLEKHA6, PLEKHA7, PLEKHD1, PLEKHG1, PLEKHM3, PLK3, PLOD1, PLPP3, PLPPR1, PLS1, PLS3, PLXDC2, PLXNA2, PLXNA4, PMEPA1, PML, PNKD, PNO1, PNPLA6, POC1B, PODN, PODXL, POLI, POLQ, POLR1D, POLR1H, POLR3C, POP4, POPDC1, POU2AF1, POU2F1, POU5F1, PPA2, PPAN, PPARD, PPARGC1A, PPCDC, PPFIBP1, PPHLN1, PPIH, PPIL2, PPM1H, PPP1R12B, PPP1R18, PPP1R9B, PPP2R1B, PPP2R2B, PPP2R2C, PPP6R3, PPT1, PRB2, PRCP, PRDM10, PRDM11, PRDM14, PRDM15, PRDM16, PREX1, PREX2, PRICKLE2, PRIM2, PRKAA1, PRKAG2, PRKAR2B, PRKCE, PRKCH, PRKCQ, PRKG1, PRKN, PRMT1, PRMT8, PRNP, PROM1, PRPF18, PRR16, PRR5, PRR5L, PRRC2A, PRUNE1, PSAT1, PSCA, PSMB4, PSMD3, PSORS1C2, PTBP3, PTCHD1, PTGER3, PTGES, PTGFR, PTGIR, PTGS2, PTHLH, PTK7, PTPA, PTPDC1, PTPN14, PTPN2, PTPN21, PTPN9, PTPRE, PTPRJ, PTPRK, PTPRM, PTPRR, PTPRS, PTPRZ1, PUM1, PVALEF, PXDNL, PXMP4, PYGL, PYROXD2, QSER1, QTGAL, RAB10, RAB14, RAB20, RAB3C, RAB3GAP1, RAB5A, RABGAP1L, RAC2, RAD1, RAD21, RAD51B, RAI14, RALY, RAMP1, RANBP1, RANBP17, RANBP3L, RAP1GAP2, RAPGEF1, RARRES1, RARS1, RASAL2, RASGEF1C, RASGRF1, RASGRF2, RASGRP3, RASL10B, RASSF5, RAVER1, RBFOX1, RBFOX2, RBL2, RBM26, RBMS3, RBP1, RBP4, RCAN2, RCL1, RCVRN, RDH5, RECQL, RELA, RELN, REPS2, RERG, RFC2, RFTN1, RFX3, RGS12, RGS14, RGS6, RGS7, RHD, RHOG, RHPN2, RIIAD1, RIMS1, RIN3, RING1, RIPK4, RIT1, RIT2, RMDN2, RNF149, RNF150, RNF152, RNF181, RNF182, RNF212, RNF220, RNF39, RNF43, RNF5, RNF7, RNLS, ROBO2, ROR1, ROR2, RORA, RORB, RORC, RPA3, RPE65, RPRD2, RPS11, RPS6KA2, RPS6KA5, RPTOR, RRBP1, RRM1, RSBN1, RSPH1, RSPH14, RSPH4A, RSRP1, RSU1, RTEL1, RTF2, RTP3, RUBCN, RUNDC3B, RUNX1T1, RUNX2, RWDD1, RXFP2, RXRB, RYR2, RYR3, S1PR2, SAFB2, SAMD14, SAMD4A, SAMD9, SAMD9L, SAMM50, SAR1A, SASH1, SATB1, SATB2, SAXO1, SBF1, SBF2, SCAI, SCAND3, SCAPER, SCCPDH, SCD5, SCFD2, SCG3, SCGB1A1, SCGB1D2, SCHIP1, SCIN, SCML4, SCN1A, SCN2B, SCN7A, SCN8A, SCNN1B, SCTR, SCUBE1, SDC2, SDK1, SDK2, SDR9C7, SEC13, SEC14L5, SEC16B, SEC23A, SECTM1, SEL1L3, SELENOW, SEMA3A, SEMA3C, SEMA3E, SEMA5A, SEMA6B, SEMA7A, SENP6, SERINC5, SERPINA1, SERPINB5, SERPINE2, SETBP1, SEZ6, SEZ6L, SEZ6L2, SF3B1, SFMBT1, SFRP1, SFSWAP, SFTA2, SFTPD, SGCD, SGCG, SGCZ, SGK1, SGMS1, SGPL1, SGSH, SGSM1, SH3BP5, SH3GL2, SH3TC1, SHANK2, SHISA6, SHISA9, SHKBP1, SHROOM3, SIAH3, SIM1, SIPA1L1, SIPA1L3, SIRPA, SIRT4, SIX6, SKAP1, SKIC2, SKIL, SLC10A7, SLC12A8, SLC12A9, SLC13A1, SLC13A3, SLC14A1, SLC14A2, SLC15A4, SLC17A3, SLC17A5, SLC17A8, SLC19A3, SLC1A2, SLC1A3, SLC22A1, SLC22A12, SLC22A2, SLC22A3, SLC24A2, SLC24A3, SLC24A5, SLC25A37, SLC25A43, SLC26A3, SLC26A5, SLC26A9, SLC28A3, SLC29A3, SLC2A13, SLC2A9, SLC30A6, SLC30A8, SLC34A1, SLC35F1, SLC35F4, SLC36A4, SLC38A7, SLC39A1, SLC39A11, SLC39A8, SLC44A4, SLC45A2, SLC47A1, SLC4A4, SLC4A5, SLC5A11, SLC67A1, SLC6A17, SLC6A19, SLC6A20, SLC6A3, SLC7A8, SLC7A9, SLC8A1, SLC8A3, SLC9A1, SLC9A4, SLC9A9, SLCO5A1, SLF2, SLIT2, SLIT3, SLX4, SMAD1, SMAD3, SMAD7, SMAP2, SMC6, SMG6, SMIM8, SMOC1, SMOC2, SMTN, SMU1, SMURF2, SMYD2, SMYD3, SNCA, SND1, SNRNP48, SNRPC, SNRPD3, SNTA1, SNTB1, SNTG1, SNX13, SNX24, SNX29, SNX6, SNX9, SOAT1, SORBS1, SORCS1, SORCS2, SORCS3, SORL1, SOX17, SOX6, SP1, SP7, SPAG16, SPARCL1, SPAST, SPATA31E1, SPATA33, SPATA6L, SPEF2, SPEN, SPHKAP, SPIDR, SPINK8, SPIRE1, SPMIP2, SPOCK3, SPON1, SPRED3, SPSB1, SPSB4, SPTA1, SPTBN1, SPTBN4, SPTBN5, SQOR, SRBD1, SRCIN1, SRFBP1, SRGAP1, SRP72, SRPK1, ST18, ST6GALNAC3, ST8SIA2, ST8SIA6, STAMBPL1, STARD13, STARD3NL, STAT3, STAT4, STAT5B, STIM1, STIMATE-MUSTN1, STK10, STK11, STK24, STK26, STK3, STK31, STK32A, STK32B, STK32C, STK36, STK38L, STK4, STK40, STOX1, STOX2, STPG2, STRN4, STXBP5, SUGCT, SULT1B1, SULT2B1, SULT4A1, SUMF2, SUN5, SURF4, SUSD4, SUV39H2, SV2B, SV2C, SVEP1, SVIL, SYCE3, SYCP1, SYNDIG1, SYNE1, SYNJ2, SYNJ2BP, SYNPO, SYT1, SYT14, SYT17, SYT9, TACC1, TACC2, TACC3, TAF15, TAF1B, TAF3, TAF4, TAF5L, TAFA2, TAFA5, TANC1, TAP1, TBC1D1, TBC1D21, TBC1D22A, TBC1D2B, TBC1D31, TBC1D5, TBC1D9, TBCA, TBCEL, TBCK, TBX10, TBX2, TBXAS1, TCERG1, TCF19, TCF25, TCF3, TCF7L1, TCF7L2, TCP11, TDO2, TECPR1, TECRL, TECTB, TEKTL1, TENM2, TENM4, TERT, TESK2, TESMIN, TESPA1, TET2, TEX12, TEX36, TFAP2B, TFAP2D, TFB1M, TFDP2, TFF1, TFR2, TFRC, TGFB2, TGFBR2, TGFBR3, THBD, THOC1, THPO, THSD7A, THSD7B, TIAM1, TIAM2, TICRR, TIMELESS, TIMM21, TIMM23, TIMP2, TIMP3, TIPARP, TIRAP, TJAP1, TJP2, TLE4, TLL1, TLN2, TLR10, TM7SF2, TM7SF3, TM9SF4, TMC2, TMCO1, TMEM108, TMEM132B, TMEM132D, TMEM183A, TMEM213, TMEM233, TMEM248, TMEM254, TMEM258, TMEM263, TMEM39A, TMEM51, TMEM79, TMEM87A, TMOD1, TMPO, TMPRSS15, TMPRSS4, TMPRSS6, TMTC2, TNFRSF11A, TNFRSF11B, TNFRSF13B, TNFRSF19, TNFSF15, TNIK, TNIP1, TNKS, TNNT2, TNNT3, TNPO3, TNR, TNRC6B, TNXB, TOMM40, TOP3B, TOPAZ1, TOX2, TP63, TP73, TPPP, TRAM2, TRAPPC11, TRAPPC9, TRDMT1, TRDN, TREM1, TRIM10, TRIM15, TRIM31, TRIM39, TRIM41, TRIM46, TRMT2A, TRMT9B, TRPM3, TRPM8, TRPS1, TSHR, TSPAN11, TSPAN14, TSPAN15, TSPAN18, TSPAN9, TSPEAR, TSPYL5, TSSK6, TTC3, TTC6, TTC7A, TTC7B, TTL, TTLL11, TUBD1, TUBGCP3, TUSC3, TXNRD2, TYK2, TYMP, TYR, TYRO3, UBA6, UBASH3B, UBE2D2, UBE2J1, UBE2L3, UBE2Q2, UBE2V1, UBE3C, UBE4B, UBLCP1, UBQLNL, UBXN10, UBXN11, UBXN4, UCK2, UFSP1, UGGT2, UGT1A10, UGT2B7, UGT3A2, UHRF1, ULK4, UMOD, UMODL1, UNC13C, UNC5C, UNC5D, UNCX, UPB1, UPK1B, UQCC1, UQCC2, UROC1, USF3, USH2A, USP14, USP3, USP40, USP43, USP47, USP8, UTP25, UTRN, UTS2B, VARS2, VASH2, VAT1L, VAV2, VAV3, VAX2, VDR, VEZT, VIT, VLDLR, VPS13B, VPS37A, VRK1, VRK3, VSTM1, VSTM2A, VSTM4, VTI1A, VWA3B, VWA7, VWA8, VWF, WAPL, WASL, WDFY3, WDFY4, WDPCP, WDR12, WDR25, WDR33, WDR37, WDR72, WDR82, WHR1, WIPF1, WIPF2, WIPF3, WNK2, WNT16, WNT3, WNT3A, WNT4, WRN, WSCD2, WWC1, WWOX, WWP2, WWTR1, XIRP2, XKR4, XKR9, XPO7, XRN1, XYLT1, YBX3, YEATS2, YES1, YJEFN3, YRDC, ZAN, ZBP1, ZBTB11, ZBTB20, ZBTB38, ZBTB46, ZBTB7C, ZC3H3, ZC3H7A, ZC3HAV1, ZDHHC17, ZDHHC19, ZDHHC2, ZFAT, ZFP90, ZFP91, ZFPM2, ZFYVE28, ZGPAT, ZHX2, ZMAT4, ZMIZ1, ZMYND11, ZNF112, ZNF207, ZNF229, ZNF276, ZNF282, ZNF311, ZNF318, ZNF366, ZNF385B, ZNF385D, ZNF395, ZNF396, ZNF415, ZNF423, ZNF468, ZNF516, ZNF521, ZNF555, ZNF607, ZNF608, ZNF638, ZNF652, ZNF667, ZNF697, ZNF704, ZNF71, ZNF732, ZNF784, ZNF789, ZNF81, ZNF827, ZNF83, ZNF831, ZNF844, ZRANB3, ZSCAN12, ZSCAN26, ZSCAN31, ZSWIM3, ZWINT
